Paper: PMC12316814
Gene lists read by software from the paper's tables and supplementary files (Rummagene). Names were converted to human gene symbols, whatever the organism studied; row order is not kept.

Column: 12015_2025_10875_MOESM1_ESM.docx-1-Gene
Genes (18): ACAN CD19 CD274 CD44 COL10A1 COL2A1 CXCL8 GAPDH IDO1 IL1A IL1B IL6 ITGB1 MT-CO2 SOX9 TGFB1 TNFAIP6 VCAM1
